Paper: PMC8391526
Source: Rummagene, which extracts columns of genes from supplementary tables. Genes are given as human symbols even where the study used another organism, and not in the table's order.

Column: genes-12-01220.nxml--Family
Caption: in CHRNG were found in five patients, all of whom had compound heterozygous variants (**Table 4**)  Genotype informationF1F2F3F4F5F6F7F8F9F10F11
Genes (9): ATP5PF, F10, F11, F2, F3, F5, F7, F8, F9
